Paper: PMC11798851
Source: Rummagene, which extracts columns of genes from supplementary tables. Genes are given as human symbols even where the study used another organism, and not in the table's order.

Column: 41586_2024_8462_MOESM7_ESM.txt--Target_Gene
Genes (9): FOXG1, KLF4, SOX2, PECAM1, TNNT2, PAX6, HAND1, GAPDH, NANOG
